Paper: PMC13752155
Source: Rummagene, which extracts columns of genes from supplementary tables. Genes are given as human symbols even where the study used another organism, and not in the table's order.

Column: Table2.xlsx-Sheet1-Gene_Symbol
Genes (1203): AACS, AADAT, AANAT, AARS1, AASS, ABAT, ABCD3, ABCD4, ABHD14A-ACY1, ACAA1, ACACA, ACAD8, ACAD9, ACADL, ACADM, ACADS, ACADSB, ACADVL, ACAT1, ACAT2, ACLY, ACMSD, ACO1, ACO2, ACSF3, ACSS1, ACTB, ACY1, ADA, ADGRA3, ADH1B, ADH1C, ADH4, ADH5, ADH7, ADHFE1, ADI1, ADK, ADO, ADPRH, ADSL, AFMID, AFP, AGA, AGMAT, AGXT, AGXT2, AHCY, AHNAK2, AIFM1, AIMP1, AIMP2, AIRE, AKT1, ALAD, ALB, ALDH18A1, ALDH1A1, ALDH4A1, ALDH5A1, ALDH6A1, ALDH7A1, ALDH9A1, ALMS1, ALPP, AMD1, AMDHD1, AMPD3, AMT, ANGPTL4, ANKRD55, ANXA2, ANXA5, AOC3, APIP, APRT, AQP3, AQP7, ARAF, AREG, ARF4, ARG1, ARG2, ARHGEF2, ARL1, ARL6IP5, ASL, ASMT, ASNS, ASPA, ASPG, ASPNAT, ASRGL1, ASS1, ATAD2, ATAD3A, ATAD3B, ATF3, ATF4, ATP13A3, ATP1A1, ATP2A2, ATP5F1A, ATP5F1B, ATP5F1C, ATP5F1D, ATP5F1E, ATP5MK, ATP5PO, ATP7B, ATPAF1, ATPAF2, ATXN10, ATXN3, AUH, AZIN1, AZIN2, BBOF1, BBOX1, BCAT1, BCAT2, BCKDHA, BCKDHB, BCKDK, BCL2, BDH2, BDNF, BGLAP, BHMT, BHMT2, BIVM-ERCC5, BLOC1S1, BMP2, BOLA3, BRAF, BSG, BST2, BTC, BTD, C16orf54, C1QBP, CA5A, CA9, CABLES1, CACNA2D2, CAD, CALCR, CALML5, CAMK2D, CAMKMT, CAND1, CARNMT1, CARNS1, CARS1, CAT, CBL, CBS, CC2D2B, CCDC148, CCR7, CCT4, CCT7, CCT8, CD226, CD244, CD248, CD27, CD28, CD320, CD36, CD37, CD4, CD44, CD46, CD47, CD5, CD55, CD81, CD82, CD83, CD8A, CD99, CD99L2, CDH1, CDH2, CDK1, CDK5, CDK6, CDKL5, CDKN2A, CDO1, CEBPB, CENPF, CFAP92, CFHR2, CFL1, CFTR, CGA, CHDH, CHRM3, CHST6, CKB, CKM, CKMT1A, CKMT1B, CKMT2, CLCN5, CLDN16, CLN3, CLN6, CLPB, CLPP, CLTC, CLU, CNDP1, CNOT1, COL1A1, COL8A2, COLQ, COMT, COPG1, COQ8A, COQ9, COX10, COX16, COX5A, COX6B1, COX8A, CP, CPOX, CPS1, CPT1A, CPT2, CRAT, CRB1, CRYAA, CRYM, CS, CSAD, CSE1L, CSF1, CSN1S1, CTH, CTNNB1, CTNS, CTPS1, CTSA, CTSD, CYFIP2, CYP27B1, D2HGDH, DAO, DARS1, DBH, DBT, DCD, DCT, DDB1, DDC, DDO, DDOST, DDX21, DDX3X, DGCR6, DHFR, DHPS, DHRS9, DHTKD1, DHX9, DIO1, DIO2, DIO3, DLAT, DLD, DLST, DMD, DMGDH, DNAJA1, DNAJA2, DNAJC12, DNAJC19, DNM1L, DNM2, DPM1, DPYS, DTYMK, DUOX1, DUOX2, DYNC1H1, EARS2, ECD, ECHS1, EEF1A1, EEF1E1, EEF1G, EEF2, EEFSEC, EFNB1, EFS, EFTUD2, EHHADH, EIF2AK4, EIF2B5, EIF2S1, EIF3A, EIF4A1, EIF4A3, EIF4G1, EIF5B, ELAVL1, ELFN2, ELOF1, ENHO, ENOPH1, EPRS1, ERCC2, ERCC3, ERCC4, ERCC5, ERCC6, ESRRA, ETFA, ETFB, ETFDH, ETHE1, ETNPPL, F11R, F2, F5, F8, FABP1, FABP4, FABP7, FADS3, FAH, FANCI, FARSA, FARSB, FASN, FAU, FBN1, FBP1, FBXL4, FBXO22, FBXO32, FGF13, FGFR1, FH, FLNA, FMO1, FMO3, FOCAD, FOLH1, FOLR1, FOLR2, FOXRED1, FSCN1, FTCD, FUCA1, FXN, FZD6, G6PC2, G6PD, GABBR1, GAD1, GADL1, GALK1, GAMT, GANAB, GAPDH, GAPVD1, GAREM2, GART, GAST, GATM, GCAT, GCDH, GCG, GCGR, GCH1, GCLC, GCLM, GCN1, GCSH, GGACT, GGT1, GLA, GLDC, GLO1, GLRX5, GLS, GLS2, GLUD1, GLUD2, GLUL, GLYCTK, GNMT, GOT1, GOT2, GPA33, GPD1, GPD2, GPLD1, GPT, GPT2, GRHPR, GSR, GSS, GSTZ1, H2AC18, HAAO, HADH, HADHA, HADHB, HAL, HAO1, HBB, HBS1L, HCFC1, HCRT, HCST, HDC, HEXB, HGD, HGF, HIBADH, HIBCH, HIF1A, HK2, HLA-A, HLCS, HMGCL, HMGCR, HMGCS2, HNF1A, HNF4A, HNMT, HOGA1, HPD, HPRT1, HS6ST2, HSD17B10, HSD17B12, HSP90AA1, HSP90AB1, HSP90B1, HSPA1A, HSPA4, HSPA5, HSPA8, HSPA9, HSPD1, HYKK, IARS1, IBA57, ICAM2, ICOSLG, IDH1, IDO1, IDO2, IDUA, IFNG, IFT56, IFT74, IGF1, IGF2BP2, IGF2R, IGSF8, IL15RA, IL1RN, IL2, IL27RA, IL4I1, IL6, ILF3, IMPDH2, INMT, INS, IPO4, IPO5, IPO7, IQCF3, IREB2, IRF6, IRS4, ISG15, IVD, IYD, JAM3, KARS1, KDM4B, KDM4C, KDM6A, KIF1A, KLF15, KLF4, KMO, KPNA2, KRAS, KRT12, KRT3, KYAT1, KYAT3, KYNU, L2HGDH, LAIR1, LANCL2, LARS1, LARS2, LAX1, LBR, LCK, LDHA, LGALS8, LIAS, LIG3, LIPE, LIPT1, LIPT2, LMBRD1, LMNB1, LMNB2, LOC102724560, LONP1, LRBA, LRFN1, LRFN4, LRP4, LRPPRC, LRRC8B, LRRC8C, LRRC8D, LY75, LY9, LYRM7, M6PR, MAN2B1, MANBA, MAOA, MAP2K3, MAPK14, MARS1, MARS2, MAT1A, MAT2A, MAT2B, MB, MCCC1, MCCC2, MCEE, MCM3, MCM5, MCM6, MCM7, MDH1, MDH2, MDM2, MDN1, MED23, MELTF, MGLL, MGMT, MIB1, MICOS13, MIPEP, MITD1, MLYCD, MMAA, MMAB, MMACHC, MMADHC, MMP1, MMP13, MMS19, MMUT, MOCS1, MOCS2, MPLKIP, MPO, MPST, MPZL1, MRI1, MRPL3, MRPS14, MRPS2, MSH6, MT-ATP6, MT-ATP8, MT-ND1, MT-ND2, MT-ND3, MT-ND4, MT-ND5, MT-ND6, MTAP, MTHFD1, MTHFD1L, MTHFD2, MTHFR, MTHFS, MTO1, MTOR, MTR, MTRR, MUC1, MUC2, MUC5AC, MVD, MVK, MYBBP1A, MYC, MYH10, MYO7A, NAALAD2, NAGA, NAGS, NARS1, NCAPD3, NCKAP1L, NCR3LG1, NDUFA13, NDUFA5, NDUFAB1, NDUFB10, NDUFC2, NDUFS4, NECTIN1, NECTIN3, NEO1, NEU2, NFE2L1, NFE2L2, NFKB1, NFS1, NFU1, NGLY1, NICN1, NIPSNAP1, NLGN2, NMRAL1, NMRK2, NNAT, NNMT, NOLC1, NOP56, NOS2, NOTCH1, NPC2, NQO1, NR1D1, NR1H4, NRAS, NRXN3, NTPCR, NUCLEOLIN, NUP160, NUP205, NXF1, NXPH2, OAT, OAZ1, OAZ2, OAZ3, OCA2, OCRL, ODC1, OGDH, OPA3, OPLAH, ORMDL3, OTC, OVOL2, OXA1L, P4HA2, PAEP, PAGR1, PAH, PAICS, PANK1, PANK2, PAOX, PAPSS1, PAPSS2, PAX8, PC, PCBD1, PCBP1, PCBP2, PCCA, PCCB, PCDH9, PCDHGB1, PCK1, PCK2, PCNA, PDCD1, PDCD11, PDE4B, PDHA1, PDHA2, PDHB, PDHX, PDK4, PDP1, PEBP1, PEPD, PET117, PGAM5, PHB1, PHB2, PHGDH, PHYKPL, PI4KA, PIEZO1, PIK3R1, PIPOX, PKHD1, PKM, PLAT, PLEC, PLOD1, PLPBP, PM20D1, PMFBP1, PNMT, PNP, PNPLA6, PNPO, POLG, POU2F1, PPARA, PPARD, PPARG, PPARGC1A, PPM1B, PPM1K, PPM1L, PPM1M, PPP1R15A, PPP2R1A, PPP2R2A, PPP3CA, PPP3R1, PRDX1, PREPL, PRKCA, PRKDC, PRKG1, PRKG2, PRKN, PRMT5, PRODH, PRODH2, PROX1, PRPF8, PRRT3, PRRX1, PRSS21, PSAP, PSAT1, PSMA1, PSMA2, PSMA3, PSMA4, PSMA5, PSMA6, PSMA7, PSMA8, PSMB1, PSMB10, PSMB11, PSMB2, PSMB3, PSMB4, PSMB5, PSMB6, PSMB7, PSMB8, PSMB9, PSMC1, PSMC2, PSMC3, PSMC4, PSMC5, PSMC6, PSMD1, PSMD10, PSMD11, PSMD12, PSMD13, PSMD14, PSMD2, PSMD3, PSMD4, PSMD5, PSMD6, PSMD7, PSMD8, PSMD9, PSME1, PSME2, PSME3, PSME4, PSMF1, PSPH, PSTK, PTBP1, PTEN, PTPRF, PTPRK, PTPRS, PTS, PXMP2, PYCR1, PYCR2, PYCR3, PYGM, PYY, QARS1, QDPR, QRSL1, R3HCC1L, RAB5C, RABEP1, RACK1, RANBP2, RAP1GDS1, RARS1, RARS2, RBM14, RBM39, RCN2, RELT, RHOA, RIC8A, RIDA, RIMKLA, RIMKLB, RIOK3, ROCK1, RPGR, RPL10, RPL10A, RPL10L, RPL11, RPL12, RPL13, RPL13A, RPL14, RPL15, RPL17, RPL18, RPL18A, RPL19, RPL21, RPL22, RPL22L1, RPL23, RPL23A, RPL24, RPL26, RPL26L1, RPL27, RPL27A, RPL28, RPL29, RPL3, RPL30, RPL31, RPL32, RPL34, RPL35, RPL35A, RPL36, RPL36A, RPL36A-HNRNPH2, RPL36AL, RPL37, RPL37A, RPL38, RPL39, RPL39L, RPL3L, RPL4, RPL41, RPL5, RPL6, RPL7, RPL7A, RPL8, RPL9, RPLP0, RPLP1, RPLP2, RPN1, RPN2, RPS10, RPS11, RPS12, RPS13, RPS14, RPS15, RPS15A, RPS16, RPS17, RPS18, RPS19, RPS2, RPS20, RPS21, RPS23, RPS24, RPS25, RPS26, RPS27, RPS27A, RPS27L, RPS28, RPS29, RPS3, RPS3A, RPS4X, RPS4Y1, RPS4Y2, RPS5, RPS6, RPS7, RPS8, RPS9, RPSA, RRM2B, RTCB, RUVBL1, RYK, S100B, SAAL1, SARDH, SARS1, SAT1, SCARB1, SCLY, SCN8A, SCO1, SDHA, SDHC, SDS, SDSL, SECISBP2, SELPLG, SEM1, SEMA4A, SEMA4D, SEPHS2, SEPSECS, SERAC1, SERINC1, SERINC2, SERINC3, SERINC4, SERINC5, SERPINA3, SERPINC1, SERPINH1, SF3B3, SFTPC, SFTPD, SFXN1, SGK1, SHC1, SHD, SHMT1, SHMT2, SHROOM3, SIT1, SLC15A1, SLC17A5, SLC19A1, SLC1A1, SLC1A2, SLC1A4, SLC1A5, SLC1A7, SLC20A1, SLC22A5, SLC25A1, SLC25A10, SLC25A11, SLC25A12, SLC25A13, SLC25A15, SLC25A16, SLC25A2, SLC25A20, SLC25A21, SLC25A22, SLC25A3, SLC25A32, SLC25A4, SLC25A44, SLC25A5, SLC25A6, SLC26A1, SLC27A4, SLC29A1, SLC29A2, SLC2A1, SLC2A2, SLC2A4, SLC30A10, SLC30A2, SLC30A5, SLC30A6, SLC34A1, SLC36A2, SLC36A4, SLC38A1, SLC38A2, SLC39A10, SLC39A14, SLC39A5, SLC39A6, SLC3A1, SLC3A2, SLC40A1, SLC44A1, SLC44A3, SLC45A2, SLC4A7, SLC52A1, SLC52A2, SLC52A3, SLC5A5, SLC5A6, SLC5A8, SLC6A11, SLC6A12, SLC6A14, SLC6A15, SLC6A18, SLC6A19, SLC6A20, SLC6A6, SLC6A7, SLC6A8, SLC7A1, SLC7A10, SLC7A11, SLC7A13, SLC7A14, SLC7A2, SLC7A4, SLC7A5, SLC7A6, SLC7A7, SLC7A8, SLC7A9, SLC9A1, SLC9A7, SLCO4A1, SMAD2, SMAD3, SMAD4, SMC1A, SMC3, SMOX, SMPD1, SMS, SNRNP200, SNX10, SOD1, SPESP1, SPG11, SPN, SPR, SQOR, SQSTM1, SRF, SRM, SRPRB, SRR, SRSF6, SRSF9, SSR1, SST, ST20-MTHFS, STS, SUB1, SUCLA2, SUCLG1, SUGCT, SUOX, SYCE2, TAFAZZIN, TARDBP, TARS2, TAT, TBL1X, TBX1, TCN2, TCP1, TDO2, TEAD2, TEF, TFAM, TFE3, TFPI, TFRC, TGDS, TGFBR1, TGFBR2, TH, THBD, THBS1, THBS3, TIMM44, TIMM50, TKT, TKTL1, TLN1, TMEM126B, TMEM237, TMEM70, TMLHE, TNF, TNFRSF17, TNFRSF1A, TNFRSF21, TNFRSF8, TP53, TPH1, TPH2, TPO, TRA, TRIP13, TRMT10C, TRPM7, TSC1, TSC2, TSHB, TSPAN4, TSPAN7, TST, TSTD1, TTN, TTR, TUBA1B, TUBA1C, TUBB, TUBB4A, TUBB4B, TUBB6, TUFM, TUG1, TXN2, TXNRD1, TYMP, TYR, TYRO3, TYRP1, UBA52, UBE3C, UBR5, UMOD, UPF1, UQCRC2, UROC1, USP7, USP9X, VARS1, VARS2, VCP, VDAC2, VEGFA, VHL, VIM, VLDLR, VWF, WARS1, WASF2, WDR6, WNT5B, XBP1, XDH, XPO1, XPOT, XRCC6, YAP1, YWHAB, YWHAE, YWHAG, YWHAH, YWHAQ, YWHAZ, YY1, YY2, ZBTB11, ZBTB25, ZC3HAV1, ZFHX3, ZFYVE26, ZNF346, ZNF821, ZNRF2

Column: Table3.docx-0-Name
Genes (6): ACAT2, FABP4, GAPDH, ICAM2, TDO2, VWF

Column: Table4.xlsx-Sheet1-Gene_Symbol
Genes (64): ACAT2, ADA, ADH7, AHNAK2, ASS1, BBOX1, BDNF, C16orf54, CALML5, CCR7, CD27, CD36, CD46, CTH, CYFIP2, DCT, DHRS9, DUOX2, FABP4, FBN1, FMO1, GANAB, GLDC, HBB, HMGCR, ICAM2, IL6, KLF4, KRT3, KYNU, LAX1, LCK, LRP4, LY9, MMP1, MMP13, NCKAP1L, PANK1, PDE4B, PLAT, PPM1L, PPM1M, PSAP, RAB5C, RPN1, RPN2, SELPLG, SERPINH1, SHC1, SIT1, SLC1A5, SLC6A14, SLC7A11, SLC7A7, SMC3, TCN2, TDO2, TMEM237, TNFRSF17, TYRP1, VIM, VWF, XBP1, XDH
